Paper: PMC10110581 (part 1 of 2)
Source: Rummagene, which extracts columns of genes from supplementary tables. Genes are given as human symbols even where the study used another organism, and not in the table's order.

Column: 41598_2023_33140_MOESM2_ESM.xlsx-Table_S1-Unnamed_1
Caption: Supplementary Information 2
Genes (105): A4GALT, AACS, ABL1, ACO1, ACOT4, ACP4, ACSS2, ALAS1, ALDH1A3, ALG13, ALG14, AMD1, AOX1, ATP6V1G1, B3GNT4, CA5A, CARS2, CAV1, CCL1, CCL11, CCL19, CCL2, CCL24, CCR4, CCR5, CCR6, CCR7, CD28, CD3D, CHST2, CNDP1, CPT1A, CSF1, CTLA4, CTNNB1, CTSB, CXCL1, CXCR2, CXCR3, CXCR5, CYP2E1, CYP2F1, CYP46A1, DNA2, DSE, EGFR, ENGASE, ENPP2, ENPP3, EPHX2, FCER1G, FGFR3, GAL3ST1, GALNT4, GCK, GGPS1, GGT7, GLUD2, HS3ST3A1, HS3ST5, ICAM1, IDH1, IDH3B, IFNG, IL10, JMJD7-PLA2G4B, KDM6B, LYNX1, MAOB, MBOAT2, METTL6, MPI, MTHFD2, NAA80, NEXN, NMNAT1, NT5C2, PDCD1, PDHB, PEMT, PIGP, PLCB2, PLCD3, POLR2G, PPARG, PPCS, QDPR, RPE, RPE65, SHH, SOAT1, SRD5A3, SRM, ST6GALNAC4, STAT1, SULT1E1, SUV39H2, TMEM163, TNF, UGT1A10, VEGFA, VSNL1, XDH, ZDHHC15, ZEB1

Column: 41598_2023_33140_MOESM2_ESM.xlsx-Table_S1-Unnamed_2
Caption: Supplementary Information 2
Genes (103): AASDHPPT, AHCY, AKR1C4, ALAS2, ALDH1B1, ALDH3B1, ALPP, ANAPC1, AREG, AZIN2, B3GALT5, B3GALT6, B3GNT2, B4GAT1, BTBD16, CA5B, CCL17, CCL2, CCL20, CCL24, CCL26, CCL3, CCL7, CCR10, CCR7, CD274, CD3E, COL5A1, COX10, CPT1C, CSAD, CX3CL1, CXCL10, CXCL13, CXCL2, CXCL5, CXCR3, CYP2E1, CYP3A5, DARS2, DLST, DOLPP1, ECHS1, ENPP3, EXT2, EZH2, FAM184A, FEN1, FILIP1L, GALK1, GALNT15, GART, GATA3, GCK, GFPT2, GGT1, GLB1, GLYCTK, GPAM, GZMB, HPSE, ICOS, IGFBP3, IL1A, IL4, IRF5, KRT14, LSS, MAOA, MAOB, NT5C2, PAFAH1B1, PAPSS1, PCK2, PDCD1, PDCD1LG2, PDHB, PDSS1, PIGW, PLA2G15, PLA2G6, PLCB1, PMM2, POLR2G, PRUNE2, PTCH1, RPIA, SAR1B, SCEL, SGPP2, SLC27A5, SMC3, SRM, ST6GALNAC3, TECR, TFF1, TGFB1, TP63, UBE2L6, UGT1A8, UQCR10, VARS2, ZEB2

Column: 41598_2023_33140_MOESM2_ESM.xlsx-Table_S1-Unnamed_3
Caption: Supplementary Information 2
Genes (102): ABAT, ACADS, ADI1, AGXT2, AKR1C4, ALDH1B1, ALDH3B2, ALDH9A1, ALOX5, ALPG, ANAPC10, AREG, B3GNT2, BAAT, BUD23, CA6, CACNA1A, CCL1, CCL22, CCL26, CCL3, CCL4, CD274, CD3G, CHPF, CX3CL1, CXCL10, CXCL12, CXCL16, CXCL3, CXCL9, CYP2J2, CYP3A5, DLST, DNMT1, ECHS1, ENPP1, ENPP3, EPB41, EXT1, FGD6, FOXA1, GALNTL5, GDF15, GFPT2, GGT5, GLA, GLB1, GLUD2, GLYCTK, GPD1, GSTP1, HAPLN1, HMGB1, HMGCS2, HPD, HPSE2, IARS2, ICOSLG, IDO2, IL13, IL1B, INPP1, IRS1, ITGA5, KLF2, LIG1, LIPG, MANBA, MAOA, ME3, MTHFD2, NDUFA5, NOTCH2, NRCAM, OPTN, PANK3, PCK2, PDCD1LG2, PDE5A, PGK2, PGM2, PIGM, PLA2G2E, PLPP3, PMM1, POLR2H, PRF1, PSMD10, RARS1, RPE, RPN1, SQLE, ST3GAL6, ST6GALNAC6, SULT1A4, TGM1, TYMS, UGT1A10, UGT1A7, UGT2B28, VTCN1

Column: 41598_2023_33140_MOESM2_ESM.xlsx-Table_S1-Unnamed_4
Caption: Supplementary Information 2
Genes (98): ACADS, ACADSB, ACP6, AHCY, ALAS2, ALDH1B1, ALDH3A2, ALDH9A1, ALG14, AMY2B, ANAPC11, ANXA1, AOX1, B4GALNT1, B4GALT1, C1S, CA12, CCL17, CCL3, CCL4, CCL5, CD247, CD274, CD47, CHST1, COXFA4, CPS1, CS, CTLA4, CXCL11, CXCL8, CXCL9, CXCR4, CYP3A4, CYP4A11, CYP7B1, DGKZ, DHFR, EBP, ELOVL5, EML5, ENPP1, ENPP3, EPHX1, EREG, FBP2, FTCD, FUT9, GALC, GALE, GALK1, GALNT6, GGT1, GLB1, GLS2, GPD1L, GRHPR, GSTT2, HAVCR2, HSD3B2, IDH1, IDI2, IFNA2, IHH, IPMK, ITGB2, LPCAT1, MAN2B1, MAOB, MCM2, MX1, MYH14, NDST3, NEGR1, NRP1, P4HA2, PDHA1, PGK1, PGLS, PIGN, PLA2G10, POLR2E, PPCDC, S100A8, SARS1, SEMA4B, SEPHS1, SERPINB4, SULT1A3, TGFB1, TIMM10, TNFRSF9, UGT1A6, UGT1A7, UPB1, UPK2, VEGFA, XYLT1

Column: 41598_2023_33140_MOESM2_ESM.xlsx-Table_S1-Unnamed_5
Caption: Supplementary Information 2
Genes (95): AASDH, ABAT, ACADSB, AGXT2, AKR1C4, ALDH1B1, ALDH1L1, ALDH2, ALDH3A2, ANAPC13, AOC2, ARG1, B3GNT5, B4GALT1, BST1, BTLA, CA7, CALR, CCL20, CCL21, CCL22, CCL4, CCL5, CD160, CD28, CDH1, CFB, CHSY3, CS, CXCL6, CYP2J2, CYP3A4, CYP3A5, CYP51A1, DGKE, DNMT1, EDNRB, ELOVL6, ENPP1, GAD1, GALE, GALNT5, GBA1, GCLC, GGH, GGT1, GLB1, GLS2, GSDMC, GSTP1, GSTT1, GUSB, HADHA, HBEGF, HMGCS1, IFNA1, IHH, ITGB2, ITIH5, LPGAT1, MAN1B1, MAOA, MCM3, MICA, PAPSS2, PDCD1, PDHA1, PDHA2, PDHB, PFKM, PIGS, PLA2G2A, PLA2G3, PLCD1, POLR2E, POLR2F, PPA2, PPARG, PROM2, PRPS2, PTPN13, RFK, SCG2, SGMS2, SLC16A1, SLPI, SNAP25, ST3GAL2, TNFSF9, UGT1A6, UGT1A8, UGT2B28, VARS2, WNT7B, XYLT1

Column: 41598_2023_33140_MOESM2_ESM.xlsx-Table_S1-Unnamed_6
Caption: Supplementary Information 2
Genes (94): AANAT, ABAT, ACADL, ACADM, ACOT2, ACP3, AKR1B10, ALDH1B1, ALDH2, ALG3, AMOT, ANAPC2, ARG2, B3GNT7, BAAT, BMP7, CACNA2D2, CCL28, CCL5, CD27, CHST11, CXCL10, CXCL11, CXCL5, DGKD, DHCR7, ENPP6, FBP2, FUT9, GAD1, GALNT16, GBA1, GBGT1, GCH1, GGT1, GLUD2, GMDS, GMPS, GPAM, GSTT2, GSTZ1, HAO1, HNRNPC, HPD, HSD17B4, HSD3B1, HYAL3, IDO1, IFNA13, KRT20, KRT6A, LARS1, MAOA, MCM4, METTL6, MICB, MSRB3, MTHFS, MVK, NEU4, NNT, OCLN, PCK1, PDHA1, PGM2, PIGF, PLA2G4A, PLCB3, PLSCR1, PMM2, POF1B, POLR2F, POLR2I, PPA2, RDH8, S100A9, SAMSN1, SDS, SEPHS2, SNAI2, SPOCD1, ST6GALNAC5, TGFA, TGFBI, TMPRSS4, TNFRSF14, TNFRSF9, TYR, UGT1A7, UGT2B28, VNN2, VTCN1, XYLT2, YARS2

Column: 41598_2023_33140_MOESM2_ESM.xlsx-Table_S1-Unnamed_7
Caption: Supplementary Information 2
Genes (89): ACADM, ACAT2, ADSS2, ALAD, ALDH2, ALDH3A1, ANAPC4, AOC2, AOX1, AQP3, ATP5MF, B3GAT1, B4GALT1, BTLA, CA2, CCL19, CD70, CHST14, COMT, CX3CL1, CXCL11, CYP27B1, CYP2C18, CYP3A4, DCX, DGKH, DHRS3, DPM2, DPYSL2, EHHADH, ENPP1, ERH, FLAD1, FPGS, FUT7, GAD2, GALNTL6, GLUD1, GNS, GOT2, GSTT1, HGD, ICAM1, IFNA6, IGBP1, LALBA, LARS2, LGALS7, LPCAT4, MBOAT2, MCM5, MDH2, METTL2B, MOXD1, MPEG1, MTFMT, NEU2, PDHA1, PDHA2, PDIA3, PFKFB4, PFKM, PGM2, PI3, PLA2G3, PLA2G5, PLCB4, POLR2J, POSTN, RRM2B, SCP2, SEMA5A, SLC33A1, SNX31, SPHK2, ST3GAL1, ST3GAL2, SULT1A1, TBC1D1, TNFSF9, TRDMT1, UGT1A5, UNC5C, UPP2, UXS1, VIM, VNN1, WARS1, YOD1

Column: 41598_2023_33140_MOESM2_ESM.xlsx-Table_S1-Unnamed_8
Caption: Supplementary Information 2
Genes (90): AARS1, ACADM, ACAT1, ACAT2, ADGRG1, ADSL, AKR1C3, AKR1D1, ALDH1B1, ALDH2, AMT, ANAPC5, AOC2, B3GAT1, B4GALT3, BUD23, CCL21, CD38, CEACAM6, COL17A1, COL1A1, CPS1, CRYL1, CX3CL1, CXCL16, CYP1A2, CYP2C18, DAD1, DHCR24, DNMT3A, ELOVL2, FCGR2A, FGF7, FUT2, FUT6, GALNT13, GATM, GGT6, GLS, GSTP1, GSTZ1, HEMK1, HPRT1, HSPA1A, HYAL4, IFNA21, MBOAT1, MBOAT7, MCM6, MDH1, METTL6, MGAT5, MIOX, NDST1, NDUFS7, NEU1, NEU2, PANK1, PDHA2, PFKL, PFKM, PGM2, PIGQ, PLA2G12B, PLA2G4E, PLOD2, PMM1, POLE3, PSIP1, SCN5A, SCNN1G, SFN, SMS, SPR, SRPX, ST3GAL5, SULT2B1, TNFRSF4, TRAK1, TWIST1, TYR, UGDH, UGT1A5, UGT1A6, UPK1A, VARS1, VSIR, WARS1, XDH, YOD1

Column: 41598_2023_33140_MOESM2_ESM.xlsx-Table_S1-Unnamed_9
Caption: Supplementary Information 2
Genes (89): ACAT2, ACOX2, ADH1B, ALDH1B1, ALDH2, ALDH3A1, ALOX15, ALPL, AMDHD2, ANAPC7, ASL, BAMBI, BCAT1, BTBD19, C1D, CA3, CDA, CDO1, CHAT, CHSY1, CPOX, CX3CL1, CXCL11, CYP2C18, CYP3A4, CYP4A11, DGKA, DNMT3B, ERBB3, FADS1, FARSA, FDPS, FILIP1L, FUCA1, FUT1, FUT5, GCNT3, GGT6, GK, GLCE, GLUD1, GSTT2, HAL, HEY1, HSD17B10, HSD17B7, HSPA1B, HYAL1, IDO1, IFIT5, IFNA4, JMJD7-PLA2G4B, LAG3, LAIR1, LDHC, MCM7, MGAM, MIOX, MT-CYB, MTHFD2L, MTMR6, MTMR7, NT5M, PANK4, PDHA2, PFKL, PGD, PIGH, PLA2G4B, PLIN5, PLOD1, PLPP3, POLR2I, PTGIS, RPN2, SDS, SNAI1, SPRR2A, ST18, ST3GAL1, ST3GAL2, SUOX, TALDO1, TNFSF4, TPI1, TRAM2, TYMS, UGDH, VSNL1

Column: 41598_2023_33140_MOESM2_ESM.xlsx-Table_S1-Unnamed_10
Caption: Supplementary Information 2
Genes (90): ACAT1, ACAT2, ACSS1, ADH1C, ADO, ALDH7A1, ALOX12B, AOC3, AQP3, ATM, ATP6V0A1, ATP6V0B, B4GALT2, BCAT2, BLVRA, BPNT1, CA4, CAT, CAVIN1, CD27, CHPT1, CHST11, CKMT1A, COMT, CXCL13, CYBB, CYP2D6, CYP7A1, DGAT2, DHFR, FADS2, FH, FUCA2, FUT4, GALNT10, GLI1, GLS, GNPDA2, GSTO1, GSTT1, GUSB, GYS1, HAGH, HARS1, HAVCR1, HEXB, HIBCH, HNMT, HS3ST3B1, HSD3B7, HSPA2, HYAL2, IDO1, IFNA8, INPP5A, KRT19, L1CAM, LCMT2, LDHC, LPCAT1, MCEE, MGAM, MSMO1, MTMR6, NADSYN1, NEU1, PCNA, PDSS2, PGP, PIGO, PLA2G2F, PLA2G4E, PLCE1, POLR2J, PTGFR, PTS, RGS7, SERPINB2, ST3GAL1, STT3A, SYDE1, TKT, TMLHE, TNFSF14, TPI1, TSPAN8, TXNRD1, UGDH, UGT2A1, UPB1

Column: 41598_2023_33140_MOESM2_ESM.xlsx-Table_S1-Unnamed_11
Caption: Supplementary Information 2
Genes (87): ABAT, ACADVL, ACAT2, ACER2, ACOX3, ADH1B, ADH4, AGA, AGPS, AKR1C3, ALDH2, ALOX5AP, ALPI, AOC3, ASL, ATP6V1G2, ATR, B4GALT4, CD40, CD70, CHPF2, CHST13, CSTA, CYP11A1, CYP27A1, CYP4F2, DDC, DPYS, EHMT2, EPCAM, FADS2, FBP1, FDFT1, FGF7, FUT3, GK2, GLS2, GMDS, GNMT, GPT, GSTA5, GUSB, GYS2, HADHA, HAVCR2, HEXB, HINT1, HK2, HS2ST1, HSPA8, IARS1, IDO2, IFNA5, IL4I1, IMPDH1, INPP5B, INSM1, JMJD7-PLA2G4B, LRP1, LYLDT1, MAP3K5, MGAT3, MSN, MTHFD1L, NAGA, NME6, NUDT12, OXCT1, P4HA2, PAH, PAPSS1, PHPT1, PIGG, PMVK, POLA1, POLE3, PTDSS1, SAA1, SARS2, SCNN1B, SDHD, SHMT1, SPAM1, ST6GALNAC1, THY1, UGT2A1, UGT2B28

Column: 41598_2023_33140_MOESM2_ESM.xlsx-Table_S1-Unnamed_12
Caption: Supplementary Information 2
Genes (82): ACAA2, ACAT1, ACAT2, ACHE, ACOX3, ACY3, ADH1B, ADH5, ADSS2, AKR1C3, ALDH6A1, ALDH9A1, AMACR, ARG1, ATP6V0B, BHMT, BLVRB, BUB1, BUD23, C1S, CD40LG, CHST15, CHST4, COASY, CYP2C18, CYP4B1, DAD1, DHDDS, DYNLL1, EHHADH, FABP4, FGFBP1, FMO4, FUT2, GALNT9, GLA, GLUL, GOT1, GSTZ1, HADH, HGSNAT, HK1, HK2, HS6ST2, HSPA4, IFI44L, IFNA7, IL4I1, IMPDH2, INPP4A, LGALS9, MAN2C1, MGST2, MTHFD1, MTHFD1L, MTMR1, NT5C1B, OGDH, PAPSS2, PDLIM2, PECR, PFKFB3, PIGZ, PLA2G6, POLA2, POLR1D, RARS2, SC5D, SHMT1, SLC4A8, SLIT1, SMS, SPARC, SPRR2D, ST8SIA1, SULT1A2, TH, TKTL2, TNFRSF14, UGCG, UGT1A9, UXS1

Column: 41598_2023_33140_MOESM2_ESM.xlsx-Table_S1-Unnamed_13
Caption: Supplementary Information 2
Genes (84): ACAA2, ACAT1, ACP1, ACSS1, ADH1C, ALDH1A3, ALDH2, ALDH3A2, ALDH7A1, ARG2, ATP5PO, B3GALNT1, B3GALT4, B3GAT3, B4GALT7, BDH1, BUB1B, CA8, CALU, CAMK2B, CDK6, CES2, CHST12, CKB, CYP2C18, CYP7A1, DCXR, DEGS2, DGAT2, DHRS2, DPYD, FCSK, FUT1, GALNS, GALNT7, GCAT, GNPNAT1, GPAA1, GPT, GPX2, HAO2, HK2, HK3, HLA-A, HNMT, HOXD11, HSD11B2, HSPA14, IFIT3, IFNA14, IL4I1, INPPL1, KMT5A, LAP3, LDHB, LIPA, MAN2B2, MGAT2, MTHFD1, MVD, NARS1, NT5C3A, PAFAH1B3, PGD, PLA2G2C, PLA2G2E, PLA2G3, PNPT1, POLD1, PRDX6, PRPS2, PTGES2, RAN, RHOJ, SAV1, SCD5, SDHB, SPRR1B, ST3GAL3, TIMD4, TNFSF14, TRMT11, UGT1A5, UGT1A7

Column: 41598_2023_33140_MOESM2_ESM.xlsx-Table_S1-Unnamed_14
Caption: Supplementary Information 2
Genes (83): ACADM, ACP2, ADH1A, ADH1B, ADH1C, ADH4, ADSL, AFMID, AGK, AHNAK2, ALG12, ALOX15B, ARSA, ASCL1, B2M, B4GAT1, BUB3, CA14, CD244, CD40, CEL, CHST7, CYB5A, CYP8B1, DGAT2, DGKZ, DPYSL2, DSG3, ENOPH1, FUT8, GAD1, GALT, GCNT4, GFPT1, GSTZ1, HADH, HADHA, HEXA, HEY2, HK1, HMGCR, HS3ST1, HSPA5, IDH3A, IDUA, IFNA16, KRT6C, LARS2, LDHB, LDHC, MARS2, METTL2B, MGST1, MGST2, MT-CO2, MTR, NANS, NEU3, NMRK1, NOS1, NOS3, PANK2, PFKFB2, PHGDH, PIGU, PLA2G10, PLA2G2D, PLA2G2E, POLD2, POLR2K, RBKS, RPEL1, RPS15A, SCD, ST8SIA5, SULT1E1, SYNJ2, TAGLN, TAT, TLR2, UCKL1, UGT1A9, UROS

Column: 41598_2023_33140_MOESM2_ESM.xlsx-Table_S1-Unnamed_15
Caption: Supplementary Information 2
Genes (84): ACP5, ACSM1, ADH5, ALDH3B1, ALDH7A1, ALDOA, ALOX15, ATIC, B3GALT6, BCAT1, BCO1, BHMT, CAD, CCNA1, CD40LG, CD48, CHST6, CTSB, CYP2S1, CYP39A1, DDC, DHDH, DHODH, DMGDH, ECHS1, ETNK1, FARSB, FILIP1, G6PC2, GALNT11, GBA3, GCNT2, GLUD1, GPT2, HACD1, HADHB, HCCS, HEXA, HEXB, HK1, HS3ST3B1, HSD11B1, HSD17B2, HSPA6, HYI, IDI1, IFNA10, KCNQ1, KRT1, KRT20, KRT5, LDHD, MCEE, MGST3, MIF, MT-CO1, MTMR1, NME6, NOS2, NRP2, NT5C1A, OASL, OGDH, PGAP1, PIP4K2B, PLA2G10, PLA2G2A, PLA2G3, POLD3, PPARG, PSMB1, RTN1, SCLY, SDHC, SETMAR, SPHK1, TAP1, TKFC, TM7SF2, TUSC3, UGDH, UGT2B11, UPB1, UST

Column: 41598_2023_33140_MOESM2_ESM.xlsx-Table_S1-Unnamed_16
Caption: Supplementary Information 2
Genes (80): AARS2, ACAA1, ACO2, ADH1C, ADH7, AGPAT3, AHCYL1, ALDH3B2, ALDH7A1, ALDH9A1, ALDOC, ATP6AP1, B3GNT3, BCAT2, BIRC5, CA9, CCNA2, CH25H, CHST13, COX6A1, CYB5R3, CYP1B1, DDO, DGKE, DSG3, GCNT1, GLA, GOT2, GSTA3, GSTO1, GUSB, HADHA, HADHB, HAGHL, HEXA, HK3, HMGCL, HS3ST2, HSD17B2, HSPA9, IDH2, IFNA17, IL15, IRS1, JMJD7-PLA2G4B, KRT7, MAN1C1, MTHFR, MTMR2, NAA80, NOS1, NOS3, NSDHL, OGDH, PAFAH2, PALLD, PFKFB1, PIGT, PLA2G12A, PLA2G4A, PLCD3, POLD3, POLD4, POLR1D, QPRT, RDH10, S100A7, SCN3A, SGPL1, SGSH, SHMT2, SLC9A2, SNCG, TIGIT, TLE3, TNFRSF18, TPH1, TPMT, UGT2A1, UGT2B11

Column: 41598_2023_33140_MOESM2_ESM.xlsx-Table_S1-Unnamed_17
Caption: Supplementary Information 2
Genes (73): ACOX1, ACSS1, ADAM22, ADH1A, ADH4, ADSS1, AKR1B10, ALDH3A2, ALDH9A1, ALDOB, ANXA6, AOC3, AWAT2, B3GALT5, CA1, CCNB1, CD40LG, CDO1, CLCA2, COX8C, CSGALNACT2, CYP26A1, CYP3A43, CYP4A22, DAAM1, DBH, DBT, DGKD, DPM2, GALNT8, GANC, GFPT1, GGT7, GOT2, GSTA1, GSTM1, GUSB, HADHA, HEXB, HS6ST1, HSBP1, HSD17B2, HSD17B3, HSPA13, IDH1, IL4I1, KRT6B, LRRN4CL, MDM2, NAMPT, NAT1, NECTIN3, NEU3, NOX1, PIGK, PIKFYVE, PLA2G2A, PLA2G6, PNPT1, POLE, POLR2L, SHMT2, SOAT2, SRR, TGFB1, TLE1, TNFSF18, TOP2B, TREH, UGP2, UGT2B10, XAF1, YARS1

Column: 41598_2023_33140_MOESM2_ESM.xlsx-Table_S1-Unnamed_18
Caption: Supplementary Information 2
Genes (72): ABO, ACADL, ACO1, ACOT1, ACY3, ADH5, ADH6, ADH7, AGPAT4, ALDH1L1, ALDH3A2, AMY1A, APIP, B3GAT2, BBOX1, CCNB2, CD40, CES5A, CYB5A, CYP21A2, DDC, DPM1, DPYS, DSC2, ECHS1, FCSK, FPGT, FTMT, GALNT14, GGT5, GLS, GLUL, GPX7, GSTA5, H6PD, HADHA, HOXD10, HS3ST3A1, IL10, IMPA1, L1CAM, LAG3, LCT, LDHB, LGALS7, MAGEA4, MT-CO3, NAGLU, NARS2, NME1-NME2, NT5C, OTULINL, PCCB, PCYT1A, PGAM2, PIGY, PLA2G2E, PLA2G4A, PLA2G4E, PLA2G5, POLE2, POLR2K, PSAT1, SERP1, SMPD4, SP110, STOM, TMEM97, TNFRSF25, UGT2B11, UGT2B7, XYLB

Column: 41598_2023_33140_MOESM2_ESM.xlsx-Table_S1-Unnamed_19
Caption: Supplementary Information 2
Genes (72): AASS, ACLY, ACOT7, ACYP2, ADH5, ADH6, AFMID, AKR1B1, ALDH6A1, ALDH9A1, AMT, AMY1B, B3GNT6, B4GALT3, BDH1, BHMT, CCL28, CCNB3, COX5B, CSGALNACT1, CYP2A13, CYP2C9, CYP4F12, DGKH, DPYD, EIF2S1, GAD1, GALK2, GANAB, GARS1, GOT1, GSTA4, GSTO1, HEMK1, HEXA, HIBCH, HSD17B1, HSPA8, IFI35, IL20RB, IMPA2, KHK, MAT2B, METTL2B, MGST2, MMP2, NANP, NDST2, NMNAT3, NT5C, NTAN1, P4HA1, PDE11A, PIGL, PLA2G10, PLA2G12B, PLA2G1B, PLA2G5, PLG, POLA2, POLE3, RBPMS, RPEL1, SGMS1, SLC2A3, SMAD3, SPRR2B, TNFSF15, TP53, UGT1A9, UGT2B10, UGT2B4

Column: 41598_2023_33140_MOESM2_ESM.xlsx-Table_S1-Unnamed_20
Caption: Supplementary Information 2
Genes (70): ACER3, ACOX1, ACSL6, ADH1A, ADH1B, AKR1B1, ALG1, AMY1C, AOC1, ASRGL1, AWAT2, B4GALT2, C1GALT1, CAPZA2, CAVIN1, CCND1, CHST3, COX4I1, CXCL12, CYB5R1, CYP19A1, CYP1A1, ECHS1, EHHADH, FBP1, G6PC1, GAD1, GAD2, GLDC, GPX6, HAL, HMGB1, HMGCL, HMGCS2, HSPA12A, IARS2, ID4, IDS, JMJD7-PLA2G4B, KRT6A, LCMT2, LDHAL6B, LGALS1, MAT1A, MDH2, ME1, MGST1, MLYCD, MMAB, MST1R, NCF2, NDST4, NKX6-1, PGAM1, PIGV, PIP5K1A, PLA2G12B, PLA2G2A, PLA2G4B, PNLIPRP2, PNP, POFUT4, POLD3, POLE4, PRPS1L1, RHCG, SEMA5A, TNFRSF8, UGT2A3, UPRT

Column: 41598_2023_33140_MOESM2_ESM.xlsx-Table_S1-Unnamed_21
Caption: Supplementary Information 2
Genes (68): ACYP1, ADH1A, ADH1B, AHNAK2, ALDH1A3, ALDH3A2, ALDH7A1, ALDH9A1, AMY2A, ARSB, ASNS, ATP6V0A4, BGN, CANT1, CCL2, CCND2, CERK, CHPT1, CHST12, COX7A2L, CYP17A1, CYP1A2, CYP26C1, DLD, FCGR2C, FECH, FMO1, FPGT, GALNT18, GLG1, GOT2, GSTA5, GSTM4, HADHA, HS6ST3, HSD17B12, HSPA12B, IVD, KARS1, KRT20, KRT6B, LCMT1, LIPE, MGAT4A, MTMR2, NF1, NMNAT2, PCCA, PIGB, PIP5K1B, PLA2G2F, PLA2G4A, PLA2G4B, PNLIPRP1, POLR2L, PRIM1, PRPS1, SIM2, SLC1A2, ST3GAL4, TAT, TCN1, TLR1, TNFSF8, UGP2, UGT1A4, UGT2B7, UROC1

Column: 41598_2023_33140_MOESM2_ESM.xlsx-Table_S1-Unnamed_22
Caption: Supplementary Information 2
Genes (68): ACSM3, ADH1C, AGXT, AHCYL1, AK1, ALDH3A2, ALDH7A1, ALDH9A1, ALDOC, ALG10B, ATP12A, B3GAT3, B4GALT4, B4GALT7, BCKDHB, CA13, CBS, CCND3, CEBPB, CXCL8, CYP11B2, CYP1B1, CYP2C19, CYP3A5, CYP3A7, DERA, FMO2, GALNT12, GAMT, GGCT, GULP1, HACD2, HAVCR1, HEXB, HK2, HMOX1, HSP90AA1, IFITM2, ISYNA1, LAP3, MAP6, MBOAT1, MDH1, MECOM, MGST2, MYCL, NME4, NT5E, PDE1A, PGM1, PIGX, PLA2G2C, PLA2G5, PLA2G7, PNLIP, PRIM2, PSMA5, RASA1, SFN, SMPD2, SMS, SPRR2F, TLR2, TRMT11, UGT1A1, UGT2B11, UGT2B4, WARS2
